Source: Rummagene, which extracts columns of genes from supplementary tables. Genes are given as human symbols even where the study used another organism, and not in the table's order.

Genes (1720): CCNE2, PEX11A, USP5, ATP5MC2, TNNI3K, ZNF16, PDZD2, CRYBB1, CREB3, HARS1, CNTROB, KIF22, MYLK, CYTH2, COMMD9, ZC3HC1, SEC61A1, WDR74, COX7A1, ZC3H10, UNC93B1, KLHL25, COXFA4L2, EEA1, DNAJB9, FOXJ3, ATG4B, THOC6, POLR1C, ENO1, PSMD2, CRK, DRC10, PPIP5K2, ADCY2, RPL28, FKBP7, JMJD1C, DDX56, BBS7, COX19, MACROH2A1, RARRES1, ZNF451, UBB, LHX4, DLGAP5, SH2D2A, USP46, PPP4R2, KDM5B, ASAP1, MACIR, CCDC18, ATP6V0B, VEZF1, KPNA7, GPBP1, RPS12, RASGEF1A, ARID2, SUPT20H, NDRG4, ZZZ3, ARHGAP22, PSRC1, PPP4C, HOOK1, COX7A2, APEX2, PROCA1, TLCD1, MTSS1, SLMAP, MRPL37, SCN5A, KIF5B, ST6GALNAC4, KCTD13, RPS23, SMARCC1, ZCCHC4, DLEC1, LEMD3, POLR1F, PSME4, CNP, DMD, ABLIM3, RPL19, HIF1A, RRP1, RPS13, PCID2, WDR72, ABCF3, RAB11FIP5, RHBDF1, GNL1, ADGRL2, SMC6, CEP76, INTS2, SLC25A19, LASP1, ABHD6, PAM16, RRAS2, SNX16, PRSS53, LCA5, EDRF1, CDC45, MEAK7, ADAMTSL5, DZANK1, ESF1, LMBRD2, PHIP, PDIA4, ABHD4, KNTC1, ABCF2, RIF1, VPS26A, SCN9A, EIF4EBP2, PRMT6, DNAJC13, BDP1, PIGV, PGD, SERINC4, RASSF7, MAP4K5, OLFML1, CAPG, RPL32, KLF4, CCDC102B, RNF13, SLC16A13, RPS26, HEXIM2, PRMT5, CRY2, CKAP5, SLC35D1, PLD6, LMNA, TCIRG1, CAPN14, ALG2, MCM5, SPRY2, EVI5L, TMEM14A, PAWR, SH3GL1, ARHGEF12, TAX1BP1, ATP2C2, HECTD3, PLPP2, TTC12, PLEKHF2, AQR, PRKAG1, YJEFN3, TEX264, SPATS1, VPS13A, MFF, SMC3, FLAD1, STT3B, CTNNBL1, RSPO2, PUS1, CCS, PSMC4, GTPBP2, ERICH3, CAMSAP3, CCT7, RNF122, MRPL38, ZFAND2B, CDT1, PEX14, KAT5, ERCC4, ZNF771, AAAS, STIL, CCNQ, BMPR1A, TDRD9, ZNF623, SEC13, ERCC6L, REM2, PGAM5, KXD1, MTFR1, CDK20, CCDC86, YME1L1, STAP1, ACADS, ASB6, DDX21, HINT1, CWF19L2, TTC5, FMR1NB, SESTD1, DEDD2, NFU1, RNF17, RMND5B, VPS13C, MNS1, ZNF106, HSPA6, PGAP1, UHMK1, USF1, PSMB4, SH3BGRL2, HABP4, INTU, ARMC9, RYBP, BPTF, LY6G6F, SIGMAR1, DUS3L, WDR5, SIRT7, DNAJC21, RCC1, QTRT1, TGIF1, XRN1, SLC27A2, DNAJC17, AKT3, CDIP1, SF3B1, WAPL, PLEKHG1, NOC2L, ZNF692, PDS5A, TMEM160, AP1M2, DELE1, ATP5MJ, SNRPG, SACM1L, RANBP1, MORC3, ARFIP1, MBD5, GJA4, RPL27A, DNPEP, AS3MT, HSH2D, EIF3L, SAP30, TMOD2, GRHL3, GPR3, RASSF8, TOE1, CDK2AP1, BMP4, DCAKD, CFB, NUDC, FYTTD1, PGAP2, ELF3, ERBIN, ABHD8, SAMM50, ADPGK, THOC3, SPCS3, DPYSL3, ZBTB33, DYRK1A, DMXL1, SERTAD3, BDH1, SMARCA5, AIDA, ADIPOR1, RHOT2, KLC4, RFC2, EXOC3, ALDH3A2, DNAJC15, LMAN2, RAB13, LANCL2, ATP5PD, SEC11C, RNPEP, ZGLP1, ZBTB10, RAB24, PDF, XBP1, MRTFA, POLA2, PIK3CD, CETN3, UQCRQ, COG7, MFSD11, GAMT, LRRIQ1, OSGIN2, COMT, TUBA1A, APBA3, COX17, MXD1, CHTF18, POLR2L, SANBR, STRN, IFRD2, SLC24A1, COA8, ATG2A, NCAPH2, BLTP1, VWF, ESYT1, RPS29, FBXW4, TMEM267, ZBTB48, NT5DC2, ATF3, FERMT3, FAAP24, CAND2, HECTD2, ZFPL1, RGS3, VPS16, RESF1, RUNX1T1, NDUFS2, SULT1A1, STXBP2, PPP2CB, TP53INP1, RPS27A, MATR3, ELMOD2, TMEM63B, UTRN, SMAGP, KIF20B, SGO2, BIN2, NFYC, ARF1, MFSD12, AGBL5, PSEN2, USP33, WARS1, HOMER3, ICE1, RPL29, RAD9A, PIK3CB, MMS22L, PLAGL2, ABTB2, CRHBP, ATP5F1D, ARHGEF16, NR1I2, RAB21, NPAS2, PRMT2, TUBGCP6, SMC2, NAA30, SLC25A5, TMEM223, BBS9, CHD7, POLR3F, PCM1, ABCD3, CDK9, ADORA2B, ERAL1, ALDOA, ZNF638, MRGPRX2, NELFB, PRMT7, CBR1, ADAP1, ANXA6, TRPV6, TMEM266, SENP6, RLF, PIBF1, NUP85, RCBTB1, SLC25A3, IMPDH2, AP1M1, STAR, SCG5, HERC4, MEFV, KCNN4, BRMS1, DDRGK1, MVD, PMF1, TDRKH, RAVER1, TIMM44, SNAI1, ZNF280B, CDKN1B, SLC35A4, ZWINT, BCL6B, STX8, PFDN4, FAM241B, RIC3, BICDL2, KAT8, ICAM1, CLASP2, RPL11, SLC19A3, SUGT1, COASY, TSLIG3C, TINF2, SCN10A, PHF3, ALKBH1, STRIP1, ABHD1, SCAF11, TP63, FAT1, NOBOX, INPP5F, RETREG3, GPRC5A, CHCHD7, PDK2, JAM3, SETMAR, BANP, INPP5K, LRIF1, RCBTB2, GALT, VWA2, ATP5F1B, SLC7A2, IBTK, HTRA2, TOGARAM1, ATP5IF1, TADA2B, EEF1AKMT1, TMX2, BLTP3B, ZUP1, ACO2, GSTM3, MTMR14, WDR93, MAN2A1, CCSER2, GCC1, SSR4, HINFP, DHRS4, PSENEN, BORCS5, MSTO1, MISP3, PRKD3, RBBP8, GEN1, LMBR1L, PLPPR3, ATP10B, FEN1, CSTF2, PLGRKT, OGDHL, ZFC3H1, PRR19, COQ4, SFPQ, SPNS1, TMEM101, MCM8, SRGN, NDUFA11, XPO1, RBM4B, PPP1R8, VAMP7, HLF, DPP9, OGFR, TENT4B, PSD2, TMEM150A, ZGRF1, PRAF2, APLP1, FUNDC1, FNBP1L, CLN8, EMC10, YJU2, COMP, VDAC2, CYB561D1, SORD, PUF60, ABHD3, SPG7, MAD2L2, ATP11B, APC, POMP, B3GNT2, FAM117B, ATP23, SF3B4, MOSPD3, PPP1R15A, COG3, NOC3L, PALB2, LAMB1, OXNAD1, NOB1, MCOLN1, GML, JMY, RDM1, TAF5, MIDEAS, CT83, USP11, TUBB3, PLEK2, HAGHL, RCN3, SEC61G, PDZD8, SYPL1, FANCF, SNRPA, TMEM138, APOBEC2, RINL, SYS1, B4GALT7, TSPAN2, KLHL5, ATP5F1E, SMARCA1, GRWD1, DDIAS, ATP11A, TSC22D1, RAB3A, KTN1, EMD, BABAM1, UBR1, PSMD3, GALE, PLD3, ILF2, TRIM33, CBS, MLX, BIRC6, MPP1, USP37, MAPDA, KEAP1, MRPS26, NDUFV1, NF1, PM20D1, DYNLL1, CD44, SLC9B2, TOP2A, FEM1C, SLC9B1, STK11, SKP1, TM9SF1, MYO1B, CDC14B, DHFR, HEATR5B, TUT7, CAMK1, WDR91, MYCBPAP, TRPM7, WDR55, RAB3GAP1, AKR1B1, CLOCK, CCT3, FIGLA, ITGB4, FAM124A, GPI, TKT, ALKBH6, SEH1L, RPS11, PSMA2, SELENBP1, DHRS11, STAP2, PSIP1, GCC2, PUM2, ZNF622, FAM149B1, AARSD1, MIPEP, PLSCR2, DOHH, CHAF1B, NIPBL, TOPBP1, P4HA3, SEC23A, AP1G2, SQOR, POR, IDH3B, RBM33, LRWD1, SEPHS1, RAP2A, NAPA, PTPRCAP, FAHD2A, CKB, MRPS21, CCNP, ARHGAP11A, MRPL39, RPL7A, OTUB1, RNF181, GPRC5C, USP15, ZYG11A, DTX1, SLC25A10, SRGAP1, TBCA, UNC13D, MED28, SRP68, IL21, GTSF1, APEH, SSUH2, CKMT1A, LRP1, TMEM258, CNKSR3, NME1, DHCR24, SUV39H1, NKAPD1, SPPL2B, CSNK1G3, PLAUR, PRDX1, CIAPIN1, HROB, EML2, TAF15, NSUN5, DSTN, SNX13, LMX1A, AAMP, IMPA2, NSFL1C, EPHX3, RICTOR, EFHD1, ZNF804B, SLIT3, RPUSD4, MYO9A, SLC30A4, RPLP1, ZSCAN29, YPEL1, TRMO, ENKD1, OGA, ELOVL4, KRT19, HMBS, MRPS9, DDX39A, TECPR1, CXXC1, ALKAL2, SLC2A8, SARS1, DUSP14, MAEA, SLC46A1, PSMF1, TPT1, TJP1, TASOR, ISCA2, SERTAD1, SMIM26, CENPS, HGSNAT, SNRPE, GTF3C5, BCS1L, CSF1R, FIBP, EIF4E3, NECTIN3, ANAPC11, SEPTIN8, TSTD1, COPG1, CEP135, ZNF174, MORN4, AASDH, DHRS1, STIP1, SAXO6, IRF9, ADRM1, HERPUD1, DNAH17, RIOK3, NLRP1, NAA50, ATG101, TRIM50, RNF182, SHD, UBL3, UQCR11, PFKFB4, SENP1, UBN1, GOT1, HM13, NDUFB6, RPP40, RPS6KA6, ZNF691, LPCAT3, TRMT1, SPX, FRS3, INSIG2, ZNF652, MIER2, PAIP2B, CARD10, CHAMP1, HUS1, CCDC40, PARVG, KIF11, PACC1, DIS3, GNA14, ANKRD39, CNOT6, TAOK1, CIDEB, NR6A1, POLR3D, DYNC2I2, SPAG9, CDK5RAP2, KAT6B, ATP5MK, BOD1L1, DECR1, GINS4, LUC7L, USP45, GPT2, SCEL, NPRL2, UBAC1, GPR108, FASTKD4, PYCR2, VEGFC, ASPSCR1, UBR3, TMEM74, CHD2, RNF25, UBE2R2, GRSF1, BRF2, TPX2, KCTD20, SETD2, CASP8AP2, TBC1D10A, KANSL3, NEIL1, TAB2, CEP131, NEXN, DHCR7, GFOD2, FAM76B, UTP20, AGRP, FBXO6, WASF3, DLG1, MRPL10, BPHL, SNX14, P3H1, RAD54L, NPEPL1, TWF1, MRPL28, SLC2A1, MFN1, ATP13A3, MED9, MACO1, RNF2, CST3, RSPH9, GPATCH3, RHOC, TRAF2, POLM, MLN, SF3B6, TBC1D10B, KIF3A, FDXR, RNF126, GOLT1B, DHX58, NR1H2, TUBB2B, DND1, FOSL2, MKS1, DOCK10, ZCCHC12, ARMC7, QARS1, MRPS18C, CIP2A, USP34, MRPS12, SRM, FKBP4, SAP30L, TIGD2, DNAJB4, NHS, SPNS2, ARHGAP12, ZPR1, TRPT1, NRF1, USE1, TOP2B, KCNK1, AMACR, GAPDH, PABIR2, NLK, TMEM131, PSME1, DRC1, FAM111B, CEACAM19, EEIG2, VPS26B, ASPHD2, IQGAP2, IKBKG, OOSP2, DNAJB12, PPP1R11, TMEM88, BIN3, ABHD5, MAGT1, CPNE9, CERS4, P4HA2, SLC26A6, AP5S1, STAMBP, USP24, ATP8B4, MRPL54, DOCK7, PSTPIP1, PPP2R5E, TEKT1, REEP4, GTF2H5, PPP2R1A, KBTBD2, YWHAG, PTTG1IP, SYTL3, RXRB, ACTL8, DCUN1D4, PIK3CA, PATL2, RRP12, RPRD2, ASAP3, CMTR2, CENPT, DTX2, NDUFB8, ECI2, ANTKMT, ENDOG, WDR37, WDR18, FBF1, DGCR2, NME2, MRPS5, MRM3, EFCAB6, SYMPK, MLH1, HSD11B2, POMT1, CD151, PIP4P1, ACAD9, ZNF618, VPS50, PSMG4, ANKRD31, LYST, RPUSD3, CEBPZOS, NODAL, TLN1, ANKZF1, DIABLO, HDAC3, NLE1, NELFE, AFAP1L2, MCRS1, PSMC1, RFESD, RPLP0, SPAG7, LTN1, TMEM106C, MED29, CDC27, RRN3, PTDSS1, FBL, MRPS14, KIAA1217, UBE2H, SLC33A1, SNX15, PBRM1, GMPR, LRRC45, SNAP47, CDK13, ZNF292, CC2D1A, ARHGAP29, ZBTB17, BSPRY, ZFTRAF1, SURF6, TTC16, CCNL2, INTS6, NEK8, PIK3C2A, DENND2B, RNASEH2C, GTF2F1, CFAP210, ATRX, MRPS18A, P2RX5, CIPC, POLD2, COX14, TBC1D20, TONSL, CUL5, SNX5, TTC9B, AKAP9, PRKRIP1, DCPS, PSMC5, B3GALT4, MTHFSD, DNASE1, TP53, EED, SPNS3, GARIN2, POLR2E, ITPRID2, ATOSA, FNDC3A, GDPD5, MTMR8, SMYD5, ASF1B, DUSP5, SLC25A6, CEP295, TMEM198, EIF6, BCKDHB, SPINK5, SHOX2, SOCS5, MFSD2A, NUF2, SAMD8, GRHPR, FANCB, SETX, TMEM208, ATPSCKMT, NLRP5, RPS17, SNX8, TSFM, SERINC1, DCTN2, BYSL, EIPR1, SERGEF, REV3L, HHATL, TUBA1C, ATM, ADIPOR2, IRF8, SEPTIN4, ATP5ME, HOOK2, ADAMTSL1, ARG2, RNASEH1, CEP72, P2RX1, SLC3A2, SMAD3, TPD52L2, FNTB, ELL, PCMTD1, RBM42, ENO3, DNAJC3, AIRIM, SUCO, HERC2, TRAPPC9, CUEDC2, EIF2B1, NES, FNIP1, USP53, REEP3, GPATCH2, NDUFA7, COPS3, SYCE3, NAXD, MIF4GD, CERCAM, KANSL2, TRAPPC8, ZBTB35, SUSD3, RNF111, ARHGEF37, SLC9A3, B3GNT3, AHCTF1, MPLKIP, PRNP, EGLN3, PKM, PCP4, ATR, ATAD5, MRPL46, ZNF148, SNX27, TRIM27, PARD6A, EMC2, DDX41, NHERF1, TLCD4, STX5, ALOX12, EXOC5, XPNPEP1, ESCO1, PPAN, AP4E1, OVCH2, AMOT, EIF3F, FEZ1, PICALM, KDM5C, ZNF518A, COG6, TUFM, TOR1A, RPL23, CYP26A1, CEP97, NFATC3, MST1R, CDK5RAP3, PSMC3, CENPF, BRINP2, PLPBP, FMNL1, TMEM100, CCL1, CARMIL1, RPS7, GTF3C3, PSMD8, SEC14L2, FBXO45, ROCK1, SHANK2, ARRDC1, WDFY1, NUBP1, CYP51A1, CA2, MAGIX, PADI3, XKR8, EHBP1L1, TRAIP, CCP110, CSK, TMUB1, SLC5A6, PAN3, SYNCRIP, ATP5PO, RPL14, PLP2, RPS10, GTF2H4, GPR161, RB1, QSER1, PLK3, OTUD4, SMARCB1, DUS1L, TMIGD1, NEUROD1, BCLAF3, TUBB6, HMG20B, RIMS3, PAQR7, TRMU, ESRRG, PCP4L1, SIX5, TMEM140, ZBTB49, NDUFA5, ADAM10, DISP3, TIMM17A, SMARCAL1, ARAP2, KRT5, SGF29, MPZL3, FMNL2, TSLIG1, RABEP2, MLST8, LRRC59, INTS11, CLK3, GCLC, SMG1, RAB33B, TBL3, TENM4, SCN1A, CLPX, OCEL1, NAV3, EPHX1, JMJD7, PET100, COQ6, NLRP13, ETAA1, PWP2, PMM1, FOXN1, FMN1, GPKOW, SLC38A8, ARHGAP19, MED8, ATP5MF, HEATR5A, RPS9, PAK2, AGTPBP1, HAUS6, RTCB, FARSA, BMPR2, GABRG2, APP, DCTN1, GPR84, TNFAIP8, TIMM10, PEX19, CHST12, CLPP, COX6A1, POLR1E, ARRDC2, JMJD8, CCDC88A, DRG2, GCN1, INO80D, NDUFB2, RAD52, HIF1AN, TEX15, LIN9, SLC51B, BRWD1, YPEL3, CUL4B, SLTM, CDC42BPA, METTL3, CCDC87, RALGPS2, NET1, TBL1XR1, FAM110A, HIPK3, NOX5, CCNO, PHKG2, HAUS4, AKAP11, PTPN4, SKA2, FSD1L, PDLIM1, TPPP3, BID, WDFY3, MICAL1, RPL22, HAUS5, ATOX1, NME5, PLK1, SERPINA6, EWSR1, ZNF394, UQCRH, CENPE, MTFR1L, IDH3G, MSL1, PLEKHA3, FTH1, CDK5RAP1, UBA52, TXN2, RPS28, MIER1, CDX1, TENM2, USB1, RIMOC1, ADRA1D, ACBD4, ENAH, TRAF6, ZNF529, LRRFIP1, LPCAT4, HAUS2, SLC1A5, TTLL3, SLC49A3, CUBN, HEG1, USP8, GOLGA4, TMEM217, SPIRE2, BLOC1S1, SBNO1, ATF7IP, ATP7A, PIF1, AZIN2, HSF2, HOXD3, RBM4, ODF2, MPHOSPH9, KANSL1, CTDNEP1, RHOD, EIF1AX, SHTN1, USP25, KLHDC4, ZNRF2, NDUFA1, GTF2A1L, DNAJC27, RPL21, IRF3, BRCA2, SLF2, FABP3, CCDC22, TUBG2, SNX29, DNTTIP2, CCL25, TECR, ADA, FAM229B, CD2AP, SAP18, STRN3, ENTR1, NUDT4, LYPLA2, G6PC3, UTP15, RIT1, DENND2C, GOLGB1, LGALS1, IMP4, GOPC, ATG4D, TNRC18, CIZ1, ELP3, TRMT2A, CCDC186, HPS1, SUMO3, FBXO15, UBE2J1, ACADVL, IREB2, KDM3A, RTKN, PRKAB2, INO80E, CHMP4A, MYF5, POC1A, ATPAF2, FBXL6, ATP11C, PPCDC, USP32, R3HDM4, LY6G6C, RMDN3, EXOC3L1, MEGF9, PPP5C, FTO, PSMD4, THOC5, TSEN2, ACP6, UBXN1, ACCSL, FPGS, GOLPH3, FADD, MAP4K1, AIFM1, TRAM2, SLC7A9, SARS2, PRKAR1A, PRDX4, HIP1, PFDN5, CYBC1, GPR179, RBM26, NUP93, KCNH5, DDB2, SNX12, SNX17, VMA22, EIF4E1B, SATB2, NONO, NICOL1, TOP3B, MED13, TM7SF2, SWSAP1, FN3KRP, RASA1, ROGDI, WDR26, TRMT13, SGSM2, LDLRAD4, DDX39B, ABCA4, NFKBIE, MVK, PLEKHA6, LIPE, CDK2AP2, EDARADD, NR0B1, MYBBP1A, NAAA, COX6C, TGFB3, ZDHHC16, N4BP2L2, PNPLA6, NCKAP1, CD46, PTPN11, CHMP1A, MYLIP, CEP162, EIF2B2, EHD1, CDC20, ISYNA1, TRADD, RPS3A, PAF1, CRYBG2, CLVS2, DPM3, INKA2, FADS3, NAT10, CHAC1, NTAN1, CYLD, UNC80, JAG1, PARK7, PLPPR1, DUT, TANGO2, GGH, SLCO3A1, TMEM177, TMED2, AMT, RABAC1, CSRNP2, DXO, TBC1D19, ELOVL7, MARCHF7, KLHL27, YTHDC1, CNOT6L, NBEAL1, DDX28, TMEM86A, MARS2, YTHDC2, RAD23A, CTU2, CCDC137, DIAPH3, SART1, EPHA6, CCDC196, MBTPS1, FBXO30, DBNL, THOP1, DERPC, TCN1, PTDSS2, KHDC4, FKRP, GLS, LRRCC1, SIRT6, POLR2B, YJU2B, CSGALNACT2, SPC24, FAM120A, CEP350, ASH1L, EEPD1, SEMA4A, ATP2C1, RALGAPA1, MYSM1, NDOR1, ROMO1, KAT2A, LIMD2, NOTO, CLSPN, ZBTB8B, CUL7, WDR47, ACTL7B, WNK3, ZNF346, NINJ1, EFR3B, RABGGTB, PKIA, TEDC2, KHK, DIAPH2, SAC3D1, DMAP1, PTPN12, PTPRK, MAPK6, KCNN3, ZBTB38, SPRTN, SLC61A1, PRDM1, KNL1, GEMIN4, TMEFF1, BRCA1, RPL35A, HDHD3, COPS9, CCNT2, TMEM39B, HMOX2, LPAR2, LPAR3, ZNF18, SLC25A20, FANCG, PDS5B, PXMP4, LSR, SUB1, LDLRAP1, SLC12A2, HECTD1, TMBIM6, BTBD7, SEC62, MAPKAPK3, CEP170, MUS81, ATP2A2, HS3ST2, TMEM37, ARFIP2, VPS51, AMPD2, RPSA, IRAK2, CENATAC, TRIP11, USP44, MSANTD4, PCNX1, EMG1, SLC29A1, MSL2, PRRC2C, ISL2, ARFGAP1, COXFA4, THADA, ACOT8, RTEL1, SEPTIN1, MDGA1, SLC44A5, SERHL2, CCDC107, NEU1, PPIA, COG1, ITGB1, PTBP2, APAF1, EXOC7, NRBF2, DZIP3, PAXBP1, ERICH2, POLK, FCHO2, PPOX, NAA15, NTHL1, TOB2, BTG3, PDE9A, NRAS, ERBB2, ARRDC4, PKN2, STYXL1, DNAJC11, PLCG2, PTP4A2, ACOT7, WRN, MYNN, EP300, GRB2, HSPBP1, SESN3, FBXL15, WASHC4, FKTN, UBL7, ABCG5
Column: 1984-3143-ar-22-3-e20250071-suppl02.xlsx-Table_S2-Unnamed_1

Paper: PMC12490830
